Paper: PMC4737654
Gene lists read by software from the paper's tables and supplementary files (Rummagene). Names were converted to human gene symbols, whatever the organism studied; row order is not kept.

Column: elife-12345-fig1-data1.docx-0-2
Caption: detected, in total, over 70 serine hydrolase activities across neuron, astrocyte, and microglia proteomes (**Figure 1—source data 1**)  Serine hydrolases identified in neuron, astrocyte, and microglia proteomes by ABPP-MudPIT.Peptide spectral counts (SC) of serine hydrolases in neuron, astrocyte and microglia proteomes. Average SC values of four individual ABPP-MudPIT experiments ± SEM are reported for proteins identified with a minimum of five SCs in at least one cell type.DOI: http://dx.doi.org/10.7554/eLife.12345.004
Genes (69): ABHD10, ABHD11, ABHD12, ABHD13, ABHD16A, ABHD17A, ABHD17B, ABHD17C, ABHD2, ABHD3, ABHD4, ABHD6, ACHE, ACOT1, ACOT2, ACOT4, ACOT6, ACOT7, AOAH, APEH, BCHE, BPHL, CTSA, DAGLA, DAGLB, DDHD1, DPP4, DPP7, DPP8, DPP9, ESD, FAAH, FASN, HTRA1, HTRA2, IAH1, LACTB, LCAT, LIPA, LIPE, LPL, LYPLA1, LYPLA2, LYPLAL1, MGLL, NCEH1, PAFAH1B2, PAFAH1B3, PAFAH2, PARL, PLA2G15, PLA2G4A, PLA2G6, PLA2G7, PLAT, PNPLA6, PNPLA7, PNPLA8, PPT1, PPT2, PRCP, PREP, PREPL, QRSL1, RBBP9, SCPEP1, SERAC1, SIAE, TPP2
